Paper: PMC6675146
Source: Rummagene, which extracts columns of genes from supplementary tables. Genes are given as human symbols even where the study used another organism, and not in the table's order.

Column: EVL3-3-324-s001.docx-3-Candidate_Gene
Caption: salt marsh specialists, each paired with their closest upland subspecies (Fig. 1 and Table **S1**)  Extended Data Figures S1. Comparison of the observed joint‐SFS for each species (top left) to the simulated spectra of the best‐fit model and estimated parameter values (top right). Extended Data Figure S2. PCA plot based on approximately 21 million SNPs for all four species (and eight subspecies) combined. Extended Data Figure S3. Histograms of F ST estimates for individual SNPs for each of the four species comparisons. Extended Data Figure S4. Descriptive statistics for coastal and interior populations of savannah sparrows. Extended Data Figure S5. Descriptive statistics for coastal and interior populations of Nelson's sparrows. Extended Data Figure S6. Descriptive statistics for coastal and interior populations of song sparrows. Extended Data Figure S7. Descriptive statistics for coastal and interior populations of swamp sparrows. Extended Data Figure S8. Simulated F ST distributions for each species based on neutral demographic history inferred with ∂a∂i. Extended Data Figure S9. Distribution of 95th percentiles of the F ST distribution from 1000 simulated SNP data sets. Extended Data Figure S10. Distribution of 99th percentiles of the F ST distribution from 1000 simulated SNP data sets. Extended Figure S11. Distribution of Tajima's D estimates for each species comparison for elevated (red) and neutral (genome‐wide; blue) windows. Extended Figure S12. Distribution of nucleotide diversity estimates for each species comparison for elevated (red) and neutral (genome‐wide; blue) windows. Extended Data Figure S13. Boxplots depicting the percentage of reads mapped to the swamp sparrow reference genome (color coded by species). Extended Figure S14. Different demographic models fit to joint site frequency spectrum of upland (light gray) and tidal marsh populations (dark gray). Extended Data Table S1. Information and sampling locations for individual sparrows analyzed in this study. Extended Data Table S2. Average observed heterozygosity, nucleotide diversity, and Tajima's D for coastal and interior populations of savannah, Nelson's, song, and swamp sparrows. Extended Data Table S3. Parameter estimates for the best‐fit demographic model from ∂a∂i. Extended Data Table S4. List of shared candidate genes in two or three species pairs identified through a comparative genomics approach. Extended Data Table S5. Candidate genes identified through whole genome comparisons of freshwater and salt water populations of Savannah sparrows. Extended Data Table S6. Candidate genes identified through whole genome comparisons of freshwater and salt water populations of Nelson's sparrows. Extended Data Table S7. Candidate genes identified through whole genome comparisons of freshwater and salt water populations of Song sparrows. Extended Data Table S8. Candidate genes identified through whole genome comparisons of freshwater and salt water populations of Swamp sparrows  C [...]
Genes (33): AASDH, ABLIM3, ARHGAP5, C9, CCNH, DAB2, DLC1, EPB41L4A, FAR2, GIN1, GLYR1, GMEB1, LAYN, LONRF1, MAPK8IP3, MRPS34, NDRG3, PAM, PHF20, PPIP5K1, PPIP5K2, RBM12, RBM39, ROMO1, SLC41A2, STARD4, TAF12, TMEM161B, TRMT9B, TRNAU1AP, TUBGCP4, WASHC4, YTHDF2

Column: EVL3-3-324-s001.docx-4-Gene_ID
Genes (70): AASDH, ABCA2, ADGRV1, APC, ARRDC3, ARSJ, BICD2, CARD19, CCNH, CETN3, CRACD, CREBRF, DCBLD2, DLC1, DPP7, EFNA5, ENTPD8, EPB41L4A, ERGIC1, FAM120A, FAR2, FGD3, FUT7, GIN1, GLT8D2, GMEB1, HCFC2, KCNA1, KDR, LAYN, LONRF1, LYSMD3, MAN1B1, MBLAC2, MCC, MEF2C, NDRG3, NEURL1B, NFYB, NINJ1, NR2F1, NUDT12, PAM, PHF20, PPIP5K2, RALGAPB, RASA1, RBM39, REEP5, RGMB, ROMO1, SAPCD2, SLC41A2, SRD5A3, SRP19, ST3GAL6, STARD4, SUSD3, TAF12, TDG, TMEM161B, TMEM165, TRMT9B, TRNAU1AP, UAP1L1, UGT8, WASHC4, WDR36, WNK2, YTHDF2

Column: EVL3-3-324-s001.docx-5-Gene_ID
Genes (77): AAR2, ABLIM3, ADSS2, AFAP1L1, AGGF1, AP3B1, APIP, ARHGAP5, ARHGEF6, BCL7B, BNC2, CBFB, CCNH, CHST11, COX20, CPT1A, CYP2U1, DESI2, DLAT, EHF, ENKUR, FKBP6, FZD9, GIN1, GLI2, GNPTG, GRPEL2, HADH, HNRNPU, HSPB3, IL18, KCTD5, KDM8, LAYN, LEF1, MAML3, MLXIPL, MMP17, MPZL2, NAA15, NSMCE1, NSUN5, PAM, PDE8B, PDHX, PDPK1, PPIP5K1, PPIP5K2, PTS, RAB33B, RASA1, RBM12, RBM39, RFX3, RMI1, ROMO1, SALL1, SCAMP1, SCN2B, SCN4B, SFSWAP, SLC16A7, SLC28A3, SLC41A2, SSC4D, TBCA, TBL2, TENT2, TMEM132C, TMEM132D, TMEM14A, TMEM161B, TMPRSS4, TSR3, TUBGCP4, WDR41, ZW10

Column: EVL3-3-324-s001.docx-6-Gene_ID
Genes (76): ABCA1, ABHD10, ABHD14B, ABLIM3, AREG, ASB11, ATP1B1, ATP9B, BAP1, BRCA2, C9, CC2D2A, CD9, CDKL5, CENPP, CEP55, CERT1, COL4A5, DAB2, DIS3L, DLC1, DNAH1, EPGN, EREG, FAR2, FCHO2, FOXF1, FOXP2, GAS6, GLDC, GLYR1, GNG2, GUCY1A1, HECTD2, HHAT, HMGCR, INPP4A, IPPK, KIAA1217, LCORL, MAP1B, MAPK8IP3, METTL4, MRPS27, MRPS34, MYOF, NCAPG, NDUFS4, NME7, NNT, NPVF, OGN, PCBP4, PIK3R1, PLCB4, PLCE1, POLK, PTCD2, ROGDI, RPL18A, RPS6KA2, SEL1L3, SEMA3B, SEMA3F, SEMA3G, SETD2, SFMBT2, SLC41A3, SMIM20, TBL1XR1, TMEM131, TMEM255B, TMPRSS7, TRMT9B, USO1, XPOT

Column: EVL3-3-324-s001.docx-7-Gene_ID
Genes (118): AASDH, ACTR1A, ADNP2, ARFGEF1, ARFGEF2, ATP6V1G3, AVEN, BFSP1, BLOC1S2, BNIP2, BRINP2, C1D, C9, CENATAC, CHRM4, CNRIP1, CSE1L, CXCR5, CYB5R3, DAB2, DDX6, DLC1, DNM1, DPAGT1, DRGX, DUSP10, ELAVL2, EMC7, EPB41L4A, ERCC6, FBXO4, GLYR1, GMEB1, GTF2A2, GYG1, HMBS, HOOK3, HPS3, HYOU1, IDNK, IFITM10, IFT46, IRAG2, KCMF1, KLHL33, KMT2A, LGR4, LIN7C, LIPA, LONRF1, LPL, LRRC14B, MAPK8IP3, MARCHF7, MARCHF8, MCAT, MELK, METTL15, MRPS34, NCOA3, NDRG3, NFIL3, NOPCHAP1, PCGF3, PCSK2, PDIA3, PHF20, PHLDB1, PNO1, PPIP5K1, PPP1R17, PREX1, RANBP3, RASGRP1, RBM12, RBM39, RECK, RICTOR, ROMO1, ROR2, RPS25, RYR3, SACK1H, SCUBE1, SLC1A6, SLC37A4, SLC41A2, SLC49A3, SLC9A3, SMO, SPRED1, STARD4, STAU1, STAU2, SULF2, SUSD4, SYT8, TAF12, TAF1A, TARS1, TGFBR1, TM4SF4, TMEM72, TNNI2, TRAPPC4, TRIP13, TRMT9B, TRNAU1AP, TSLIG3B, TSPO, TTLL1, TTLL12, TUBGCP4, UGCG, VPS11, VPS41, WASHC4, YTHDF2
